Paper: PMC10630881 (part 2 of 2)
Source: Rummagene, which extracts columns of genes from supplementary tables. Genes are given as human symbols even where the study used another organism, and not in the table's order.

Column: EMMM-15-e18367-s007.xlsx-Dataset_EV3-Dataset_EV3
Caption: were expressed concordantly by cancer and WD‐induced alterations in our preclinical mouse model (Fig **EV3**)  Dataset EV3  Click here for additional data file
Genes (2074): DCLRE1A, ARID4B, DDC, NFKB2, SRRT, SNRPB2, STK4, EGLN2, XKR8, PLXND1, STARD13, SQSTM1, AP3B1, XRCC2, CYFIP1, PRRC1, SLC7A11, PARP2, ENOX2, ANO6, NDUFA10, MRPL19, EIF2S2, WWP1, ZBTB48, ENTPD1, CCDC88A, PHACTR1, CALR3, NREP, BAG5, MRAP, INSIG1, BRAT1, BTF3, GLA, THADA, ZMYND11, GLS2, ATOH8, SMC4, MCPH1, SLC25A34, ASGR1, QTRT1, DLGAP4, DYNC2I1, PIK3R4, STAM2, SLC13A3, GIN1, ERCC3, TRPM7, TMEM106B, TAF13, POLDIP2, RING1, RAPGEF6, RALGPS2, RAB17, POLR1A, PMPCA, SART3, AFTPH, TPST2, SMNDC1, TXLNA, CDK12, TPST1, ROM1, NDUFS7, TAF1D, TTC3, NUDT6, NDUFC2, WDR26, SH2B1, RAD23A, DDX52, MOB1A, TMPRSS6, CAT, LRP5, KLF3, GOLM2, OXSM, PPARGC1B, LEO1, MLLT1, ACSL5, SCRN2, MPP7, AHCYL2, SSRP1, GBP3, SELENBP1, EHD4, YME1L1, CLDN14, KRT8, ZBTB10, BRI3, FKBP10, ARHGAP5, KIF5B, WASF2, SSR3, LNPEP, THOC3, EIF1B, ERGIC1, DNAJC2, PNPT1, LTC4S, ATP9A, USP18, SKIC8, CASP8AP2, TPR, PLP1, CCDC171, TUBE1, MTF2, TRAF6, PRAMEF8, HPD, APOH, RBBP8, APPBP2, D2HGDH, ECHS1, THOC7, FAHD2A, G6PC1, GTF3C3, PER1, HSPD1, FARP2, MVP, AADAT, DCXR, PPP2R5A, FDFT1, GANC, SDCBP2, TLK1, SLC25A24, SENP5, ARHGAP11A, LYRM2, CAPZB, SPP2, CYRIB, RPS8, ANP32A, NARS2, SYNJ1, ITGB2, EIF4G3, DHRS3, ODF2L, MAOA, ST6GALNAC6, TPD52, B4GALT5, SCAMP5, IFITM3, GTPBP4, BHMT, PRPF40A, MTFR1, CRYZL1, MITD1, SEMA6B, FHIP2B, IGFBP7, ACTR2, PTPN12, MX2, CAPG, PARVA, WASL, LMBRD2, SSB, GOLPH3L, CTNNA1, FNDC4, CXCR5, BHMT2, RPS6KB2, AGAP2, PDPK1, S100A11, SLCO2B1, EDEM1, TRAM2, REPS1, FBXO38, EI24, BCL10, TMEM165, SNX27, ANG, LACC1, KDM3A, CNOT6L, EGLN3, HDGFL1, NRBF2, ATAD2, SS18L1, SETDB2, TM6SF2, PLIN5, CEP43, SUZ12, MYBL1, PRDM9, MNAT1, AHNAK2, INCENP, KIF21B, PEX19, TMEM237, ATG4A, DERL2, DOCK7, SLC16A7, CILK1, SERPINE3, MAOB, PDCD11, DHX9, NUCKS1, CD93, LHX6, PRR11, CENPT, DDX39A, SHOC2, ATAD2B, DACT3, PRODH, PINK1, F2, CUX1, MAGI3, ADAM33, CCRL2, FAM168A, GNMT, TTF1, UPF1, PLEKHA5, ZRANB2, CTNNB1, CUL5, RNF213, COPB1, MMEL1, UBP1, PKHD1, TACC1, GNA13, ATRX, BTBD3, ABHD13, STAT1, JAK1, GGCX, KGD4, GPX4, RENBP, ZFAND5, ECHDC2, SAP18, NCF2, ARF3, PHF12, CASZ1, IARS1, RANBP3L, VGLL4, VWA3B, UIMC1, HEG1, KALRN, VAV3, VAT1, UROD, PHF20L1, PNRC2, PAM16, SF3B1, NVL, GDPD1, CLASRP, SEC24A, DNAJA3, CRNKL1, IPPK, ECSIT, SLC10A5, PRR5L, MST1, XIAP, U2SURP, NUDT1, OAZ2, ABCA2, WDR12, VEZF1, MTPN, HOGA1, CIZ1, BAZ1A, EDNRA, HEATR6, RRP36, CSNK1G1, PARD3B, PPP1R3C, TWF1, PAWR, FANCM, NUMBL, P2RY14, EIF5A, DIPK1A, PLVAP, CHD4, HAGH, MAT1A, RPS19, NIBAN1, TSLIG3B, RIPK4, WBP11, PAM, TGFBI, ASXL2, HAUS2, AP3D1, MMAA, FBXO31, CNTRL, OPA3, ZFHX3, TMEM25, NBN, USP4, LPL, SPAG8, OXCT1, SFMBT1, DVL3, LUC7L3, MCM6, MAPK15, PLXNC1, ZC3H7A, TLE3, RASA1, SMARCA5, RNF123, PKNOX2, UPF3A, CHP2, PTCH2, TIPE1, ASF1A, HAL, SCLT1, SYNJ2BP, AFF4, RNF145, ISCA1, NT5DC1, EML3, ANKHD1, CCS, NXF1, FBXO11, RD3, IFT38, SPPL2A, SDC1, CSNK1A1, KIF16B, MCOLN2, WBP1L, SRSF5, SNX11, KLF2, KCTD9, MDM4, SCAP, EPB41L4B, ATP6V0C, GLYCTK, HARBI1, RHOD, SULT1A1, UBD, LRIF1, HNRNPH1, EZH2, EFHD2, PDGFA, SPECC1L, AFMID, DBR1, RAB11FIP2, THRAP3, ATP8B1, ASS1, RC3H2, PABIR2, POP4, ENTREP1, PLEKHG3, FKBP3, JTB, VCP, PLXDC2, ABCC5, MAGED1, EEIG2, KIF21A, IER5, FRYL, ST3GAL1, PARP16, COX18, GPD2, NFX1, CUL2, SPARC, PRELID2, CHD8, PABPC1, ATL2, PIGR, KDM1A, CHPT1, MADD, ABI2, DDX1, PDK2, FLNA, OXNAD1, TMEM69, RASA2, ERN1, APOA5, SEMA4D, GRTP1, DNAJB6, PAK2, RARRES1, ACOT12, RPP14, SOAT1, PALLD, MFHAS1, CYRIA, F9, IKBIP, SMAD9, TMEM245, GRPEL1, MYLIP, CERKL, ARL13B, LPCAT1, YY1, GAS2L3, DDX18, LCN2, BAZ2B, CNOT6, SKP2, ATP13A2, MAP4K4, HOOK3, PRPF38B, CHORDC1, BAIAP2L1, ALKBH3, TOPBP1, ARB2A, CAPN10, CD47, MRPL4, DDX5, ALCAM, KCNJ8, ILF2, AGT, MAN2A1, TUBD1, MAN2C1, SLC6A8, NEDD4, CDO1, ATOSA, GTF2H2, BRD3, IARS2, PDZD8, TRMT61A, FBXO22, ZFP57, NUDT12, DHX36, DNPEP, OTUD5, SDCBP, RORC, NOL7, ST7, ZHX1, KCNRG, RBM28, PRRC2C, NOL11, PRKAA1, PSMA2, MYO9B, IPO7, COX14, SMARCC2, UBE2J1, RHOC, ENPP2, DDX55, FMNL2, SRP72, RAI2, RRN3, CCDC59, PSMA4, NAPA, CORO1C, PLD3, OPCML, PRSS36, TM6SF1, PLEKHM2, SMG1, PCCB, TAPT1, ITGB1, C2, GNAI1, SIRT3, NUP58, SLC25A25, PNPLA2, PRKCD, CSF2RA, EFR3A, LRCH3, CDK7, RAP2A, F7, AP4S1, PROC, PDS5A, MAPK4, UBE2G1, SPRED1, B4GALT6, RUFY2, GPR157, CMC2, MYOF, KCNN4, RAC3, SLC67A1, BCL9L, SLC25A47, DEK, CIMAP1B, AVPI1, CDK20, LAMA4, TPM1, EEA1, TAMALIN, CPED1, SRMS, EXOC4, CXXC1, SBF2, ADCY4, CD44, TFCP2, PA2G4, CERK, GLT8D1, ARHGEF9, LUZP1, UPF2, BMAL1, MTHFD1L, RPAP3, ELF4, RTP3, PRXL2A, FAM171B, SLC12A6, SRR, RAP1GAP2, IL1A, SWAP70, P2RX3, SPECC1, HIP1, AQP7, BPNT1, AQP11, TMEM50A, ASL, ACACB, WDR59, GPT, PRPF40B, EPS8, ACRBP, PHF14, PRRC2B, IGFALS, RBM27, CCDC80, COIL, SNX6, SERPIND1, CDC5L, CHD7, POLR2B, MKI67, TTC28, YEATS2, TRIP12, NDRG2, SLC15A2, NSD1, ALDH7A1, ONECUT2, RNASEL, RCBTB1, SMPDL3B, CYP26A1, BBX, CHD6, GAN, VMP1, BMP2K, PLA2G12B, TPM2, FAM20B, WSB1, MFSD2A, ADAM10, CKAP4, KIRREL2, ARHGEF6, DAXX, ZFP36, GNL2, DHX8, ONECUT1, AP1S1, CLIC1, CAP1, ITM2C, PFKFB4, WNT9A, RAD50, GNPNAT1, DUSP16, CCAR1, PIGN, BRD7, METTL5, COPS8, CNOT4, SLC6A6, RWDD4, UHRF1, RAB34, ATG5, RPRD1A, SLC30A4, WNT9B, SPOPL, MBD5, NPFF, PKM, EIF1AX, RUFY1, ADAMTS5, PRKRA, PARP4, WRN, ESM1, ABL1, PXK, HLTF, RUNX3, VPS37B, UBE4A, RNF185, TAF5, CUTC, HPS3, SLC43A2, LRIT1, NFASC, APAF1, SAMD9L, HAPLN4, ARID5B, FAM114A1, POFUT4, COPZ2, NPEPPS, H6PD, MED13, BRWD3, TSPYL1, CNOT12, GALNT6, NEIL1, GPRASP3, KCNAB3, LDLR, GSTA3, USP7, FAM204A, KANK3, ERCC2, RFX1, CAPN8, PCMTD2, CHD2, DCT, NR2C2, MSRA, POC1B, RIMS3, DDT, KPNA3, RER1, MAP3K1, AQR, DMGDH, NAP1L1, SLC25A11, HEMK1, HMGXB4, SGMS2, USP1, RAF1, HSP90B1, KNG1, KLHL2, CBX5, CKB, RB1CC1, ARL4A, CD163, HMGB2, COL16A1, USP37, ARHGAP20, PDAP1, SLC2A8, DDX19A, PKP4, PUS7, TMEM53, BBC3, IK, CCT6A, KLF11, STAT5A, MAN2B1, TMEM37, DNAJC19, DEXI, SPTAN1, TCTA, IQCE, LONP1, MRPL9, IKBKE, IST1, CNTNAP1, ASPDH, INPP5B, CHCHD3, SMOC1, ATXN2, GTF3C6, CADM4, ARPC2, GGNBP2, CASK, GCKR, ZSWIM7, OCEL1, PSMC3, PTPRJ, PRMT2, AVPR1A, WDR76, IDNK, TAFA5, GPR137B, DAAM2, SEC24D, OXR1, EMD, NAPG, MPP4, CDC26, TLK2, WIZ, SMIM1, PDIA3, DLG1, UBN2, PEX16, TSPAN12, EAPP, CSNK2A1, EIF4E2, KCNK5, NOL8, ASB13, EXOC3, PSAP, FUNDC1, METTL25B, RAPGEF4, YTHDC1, TCHP, FNBP4, NUCLEOLIN, PCSK5, KLC4, CCDC66, XPO4, COLEC12, TK2, DNHD1, EIF3M, PDP2, MOCS1, COL19A1, TOP2A, SPRYD4, CD302, SNTB2, PELP1, CEP95, EXOC3L1, XRCC4, CRP, IVD, IFIT3, MXI1, RRAGD, UBE2Q1, TAF3, DYNC1I2, LRRTM2, SRSF7, BMP7, IFNGR2, SACS, DPP8, AUH, ZZZ3, TMEM126B, SPTBN2, NMI, FCF1, TRIP11, FBXO34, CSNK2A2, MMAB, SENP3, SACM1L, SAR1B, FAM32A, ABCC1, PLXNB1, VPS13A, TGFB1I1, FYTTD1, R3HDM1, MAP1B, YWHAH, UTP14A, HECTD3, MYH9, DLC1, TMOD3, CD34, PRPSAP1, AZGP1, MFGE8, ACAA2, SPOP, CCND2, CFHR2, TTC19, SAT2, DNAJC21, IFT52, ZCCHC7, CRADD, ZBTB6, ARHGDIA, TLR6, MKS1, DUSP1, SCAPER, CASP3, TNC, SDK1, FTCD, KATNA1, PSMD7, RSF1, LIN7C, PRR5, NFE2L1, ANKZF1, SENP6, NGLY1, NUP37, CAMK2G, ILDR2, IFT43, FHIP1A, WWTR1, CPN1, GASK1A, PEAK1, BTD, WNK1, HK2, WNT5A, TTPAL, TTC7B, SPTY2D1, TMEM175, CD2AP, MED1, TASOR2, CBL, AKAP10, ASPA, RASGRP3, TUSC1, APOL6, PKIB, MLKL, AKAP13, DTNB, PDE6G, FZD8, GAL3ST1, IL17RC, TCF21, ANKRD26, ACADSB, DYNLT3, HECW1, IRAK4, LRTM1, NLRP12, ISG20L2, DNAJC15, TATDN1, FSTL1, ALKBH7, ABCB10, AMDHD2, PLCB1, GATAD1, MAP3K8, TBCA, PDZD11, RGS10, GALE, EZH1, RBL1, TAF2, ADAR, MASP1, CLCC1, PDK3, MIMS2, SOCS5, RPGRIP1L, ENTPD8, TMEM102, CPPED1, PHAX, H1-4, SOCS4, SLK, MATR3, CRY2, RPL36A, SUN2, DSG2, MCTS1, PTPN1, HEMK2, MSH3, PLCB4, GOLGA3, PHYH, SUB1, TMEM143, SKA1, ERLIN2, FAM111A, ZMYM5, CDC25A, IER3, DMAP1, SLC39A1, EIF5B, SRGAP2, RABGAP1L, MRPL36, USP16, CTH, TRA2B, GPATCH8, BIRC3, BLCAP, ARMC6, SERPINC1, IWS1, BOLL, TAOK3, AGFG1, EP400, CTSD, ANKRD49, PHKA2, KCTD21, PLAGL2, MRI1, LEMD3, RSPH9, AK3, THAP11, NNMT, P2RX4, LPIN1, ADK, SMS, AP2B1, LIPA, SNW1, RPP38, SLAMF8, BCLAF1, KIF2A, TASOR, SETD1B, COTL1, MSMO1, NUP50, SON, ACP1, HYAL1, GLUL, ESF1, MTHFD2, CKAP5, NEURL3, CLCN3, ABHD14A, FNBP1L, NOLC1, HMG20B, RND1, PEX11G, ANKRD33B, LMBR1L, PEX12, MARK1, PARK7, SLC27A5, ATP7A, GATA4, MLXIP, TRABD2B, ATAD5, LEPROT, FNDC3B, SLC25A2, NEK7, RBP4, CHRD, RIGI, UBN1, CCNE2, CEBPG, UHMK1, LAMC1, KTN1, PTGDS, EPRS1, CXCL1, OAS3, IFT54, KCNN2, FAM20A, GATA3, CDS1, POFUT2, IRAK1BP1, RAB21, TLR5, ADAMTSL1, PLAU, ANGPT1, DNTTIP2, CNTLN, HSD3B7, PSMC1, ZMIZ1, NUMA1, AGPAT4, SPICE1, LIG3, MANEA, STIM1, ZFHX4, CDC42BPA, COQ2, HHEX, POU6F1, FRA10AC1, LRRC28, TNFRSF19, CPAP, RBM39, TAX1BP1, RAB3GAP2, CBS, ZFX, CBR1, ITGA6, DIDO1, ABHD5, GSTA2, LIMA1, SFTPD, ACAP2, GTF3C1, EPHB2, DCUN1D3, MYO6, KLF1, KHDRBS1, HSPA4, GADD45G, NCK1, HSD11B1, EP300, ENPP6, CETN2, ZMYM4, SLC25A15, SLPI, BCCIP, CPSF2, MCM3, VCF1, CRYL1, BTBD6, GSPT1, VCPIP1, JMJD8, TYW3, ALDH5A1, PMAIP1, ERRFI1, WIPF3, ETNK2, SRPK2, LHFPL2, COL3A1, AMBP, RNASEH2B, FAM174B, IRX1, UGT3A1, BCL7A, ARMC8, RBM41, IZUMO4, IGFBP2, HERC1, CSDE1, ARHGDIB, CEP41, MEF2C, RARS1, SMC6, CEP112, RFC1, TIMM44, SMARCC1, DHX57, UNC79, REXO2, EPHX1, DKC1, SLX4, USP42, MTTP, TRRAP, MIB1, TPM3, MORF4L1, UBE2K, TSC22D3, SOS1, PSIP1, PSMD14, CCDC8, RALGAPA1, FBXO32, ZFP62, ODF2, FBN1, TGS1, ADD3, MAPK6, GATAD2B, RNPS1, PAK1, ST3GAL6, SGK2, CLPX, UGT2A3, FLII, TRPS1, TMTC1, BIRC5, CTU1, DNAJC12, ADSS2, NIT2, POLR1E, SESN1, SLC6A12, CEP104, FAM193B, GSK3B, DDX10, FAM167B, CUL4A, CCNL2, PLEKHF1, SALL1, MSL3, TOP3B, CNOT1, DPH5, PRKAG2, TCTN1, OLFM2, MEF2A, BAIAP2, KIFAP3, TIMELESS, YRDC, RAP2B, MKRN2, AASDH, STAG2, QRFP, PRODH2, RFT1, SLC7A1, SMARCE1, LAMB1, POU1F1, SLC25A38, RASSF3, EMC7, SERPINH1, UBE2C, PGD, CSRP3, ASH1L, KANSL1L, GOT1, PMS1, PHIP, AGPAT2, CANX, MPHOSPH10, TMF1, CYP39A1, APOC4, PSMB8, HEBP1, ALDH8A1, GTPBP2, MCM7, LHX2, NIN, NPHP1, WDR38, HACL1, SRCAP, ZKSCAN3, NUDC, TTC32, WNT5B, PLLP, LCAT, MAFK, ABLIM3, NRDC, MLH3, SF3B2, MAT2A, PPWD1, ZFP91, NFIL3, MLEC, YWHAB, HDLBP, TSPAN9, BANK1, DDR1, GJA4, SDSL, GCHFR, TMSB10, OPRM1, LSM12, VPS13C, ZC2HC1A, ELOVL5, NBEA, SNX7, STXBP3, SLC25A17, PWP2, CHIC1, FABP4, SLC43A1, EMC6, RNF20, ABTB1, PLCE1, CRTC3, HDHD3, OVGP1, DHTKD1, S100A6, TOR1AIP2, PDS5B, SLC17A5, MYO5A, PM20D1, RBPJ, LTBP2, RNF216, TNS3, RSAD2, THEMIS, SLC34A2, KYNU, UBOX5, TMA16, LIG1, REEP1, SPSB1, MTUS1, PLA2G2D, MZB1, MBNL3, MECP2, MPV17L, IL12RB1, PEAR1, DNAJC28, CENPQ, CEP250, HMGN2, THOC2, PTGFRN, P2RY6, CDYL, PHF7, LSM6, SNX2, TICAM2, USP24, HSD17B10, HEATR1, AGTRAP, CEP128, TNFRSF21, DNMT1, GFM2, PSMD6, ESCO1, MAP2K4, RNPC3, PLK5, DDIT3, MORC4, GJB1, DAG1, GLDC, BTBD7, RASSF5, C1GALT1, SMOC2, GPR180, DDX42, TCERG1, SHISA5, ANKRD1, BBS4, NXPE3, GDF15, RBM10, RABL6, PRKX, WTAP, TMEM161B, SESTD1, SBNO1, PCDH17, PANX1, KIF14, CD37, SDC2, SLC25A27, NEB, ATE1, ANXA5, BDH2, LGALS8, LMF1, IDO2, CSPP1, BIRC6, B9D2, TAP1, POLD3, ARAP1, SLMAP, KPNA4, CDKN2AIP, RALBP1, SLC17A8, ANKRD24, CRIM1, STX8, HEATR5A, SCAMP2, HSPB6, ASCC3, MRPL20, ANXA2, KLHL6, ATP6V1E1, UTP18, CBLL1, DDX46, CDC14B, SENP7, FECH, BPTF, USP34, LRRCC1, SREK1, GCNT4, NFKBIE, PPFIBP1, TMCC3, RBKS, NIPBL, SMCHD1, RND2, ZDHHC4, SPA17, SYNJ2, PLXNA2, HPCAL1, TOP1, JMY, CCDC34, FGFR1, FGD6, FHL3, MARK2, PPRC1, NHLH2, FAM8A1, CLEC2D, QSER1, DAB2IP, RNF6, DTX4, MAPRE3, CSRNP1, POLK, SECISBP2, HDAC2, CDA, UVRAG, UBR1, SLC38A1, COQ3, UNC5B, RDH5, TREM2, CDC42SE1, VDAC1, BAG4, ACAD10, GLTP, RRM1, MDC1, COX6A1, ENPP4, HPN, TRNT1, FUBP1, CABP4, ROCK2, WDR81, CXCL11, CTSF, ITIH1, NDFIP1, QDPR, ARL6IP4, GET4, HCFC2, SERPINF1, ZDHHC5, UQCRC1, ACAD8, GPRC5C, FIP1L1, TUBA1A, FBLN7, HERC2, AMDHD1, COL4A1, KIF24, TCEAL8, GAL3ST3, SYNCRIP, EML4, DNM2, ACER3, GOLGA5, ATPAF1, BTC, MUC19, SKIC3, AP1S2, TCP1, ACAT2, SERPINF2, RCL1, JAGN1, HTATSF1, RILP, DTWD2, UTP3, CRIP1, NAGS, FGG, ACIN1, GMIP, SLC39A5, OSGEPL1, DACT2, ATRIP, DDI2, STK24, GLG1, EXOC6, FASTKD1, PEX6, NR1I2, STK39, PGGT1B, HMGN5, UBE4B, CD63, SPP1, PXMP4, NUPR1, HNRNPUL1, SMPD1, SH3PXD2B, SAMHD1, GALNT1, OPHN1, SMYD1, HNRNPR, SPAG7, ARRDC4, ST6GALNAC4, MARVELD2, SDHA, MASP2, RPL35, ZNRD2, SNAPC5, PTPN11, KAT8, CDC42SE2, ME2, SORCS2, ACOT9, GLS, PAX9, ISG15, ABTB2, DSTN, EIF4E, IGF1, FAU, RASAL2, TXN2, VLDLR, BICC1, MRPS2, ATP6V1A, HELLS, PLEKHG2, NR1D1, GFOD2, NDUFAF2, BOK, RBBP4, GOPC, THAP4, NOP56, UTRN, ARSK, MXRA7, MTIF2, DNMT3A, SH2D3C, HGFAC, UPB1, JARID2, SCYL2, PIBF1, COPG2, SOS2, DGCR6, RFX4, ATG16L2, RNF111, HNRNPC, KLF13, TOX2, RBM22, ANKRD16, KBTBD7, GCAT, RASGRP1, MRPS9, WRAP53, FBXO21, KIF3B, CORO1A, SP140, AP1AR, EIF4EBP2, KIF15, CYP27A1, CHD3, GABRA1, NSF, PRKRIP1, LYAR, MTHFD1, AGGF1, PDE4D, LAS1L, HUWE1, SLC35F2, SNX30, IMMT, SLC41A1, RAB8B, UBASH3B, EIF3A, DPYSL3, MLLT10, DUSP3, INCA1, CREM, TCEA1, TFPI2, WDR41, UBE2Q2, ILF3, AGMAT, SLC7A4, ACY1, PARP3, RBM26, SHROOM1, FABP5, UTP25, NBR1, AMMECR1L, FAM13B, CDK5RAP2, CACYBP, EXOSC9, TUBB2B, PBRM1, SFRP5, MORC3, DDX28, ASPG, AFG2A, LAIR1, LIMS2, FBXO8, ABHD10, PLCXD2, RAB31, POSTN, INVS, NTM, CEP290, BCAS3, SH3GLB1, SLC35F1, SOD1, GATAD2A, SLC38A2, LURAP1L, HAO1, SYK, BPNT2, RAI14, LZIC, OMA1, SETD2, DHODH, SHF, CALM2, MTDH, ZAP70, DNAJC5, PAN3, APOC3, GRB2, NENF, VWCE, VIM, CEP170, PPP1R3B, PACSIN3, CRCP, CYCS, SIPA1L1, NTRK1, ETHE1, TMX3, SLC30A1, RELB, NIPAL1, POLR2E, SLC17A1, ATG2A, HNRNPAB, DUSP19, CDC50A, TNFRSF11A, RPL23A, ARFGEF2, SLC26A2, NPC2, TXNDC11, UBAP1, NPAT, MAU2, KCNH7, ARL4D, VPS35, SARNP, FGA, TMA7, PITRM1, PTN, PHYHD1, DYNC1H1, ZC3H8, FXYD1, STBD1, COLEC10, DDX6, ZCCHC24, ARRB2, ATXN1, RHBDF1, STAG1, HSPB1, HNF1B, PTMA, ZFR, DMWD, HIGD1A, NARF, KRT18, BRD8, RBM7, PEX14, CCDC122, TTC39B, SAFB2, DPP6, KLF16, FCHO2, CCDC50, RAB10, CEP350, PIK3C2A, PHLDA3, BZW2, VMO1, TAF7, AKTIP, CRY1, TULP4, UBAP2L, COL1A1, RSRC2, PKN1, YBX1, RNF31, ADRA1B, CEBPZ, TRIO, PARD6A, FKTN, RSRC1, ZFYVE16, ABI1, GALNT7, PTPRF, FER, S100A4, IFT46, IGSF8, CAMTA2, SRPX2, C3, ATG14, ANP32B, GMFB, NDUFB9, OFD1, PGM2L1, HABP2, FAM193A, TRMT10C, TMCO1, BRAF, BMP1, MRE11, NOTCH3, CDCA8, BEND7, HEXA, CEACAM1, TMEM100, PLGRKT, XRN2, MAPRE1, TGFB2, SLC25A36, TMEM86B, SMC1A, PRP4K, USP8, ARHGEF2, ORMDL3, PLEC, CSNK1E, FEZ2, CTTNBP2NL, SLC25A48, LRRC58, HAAO, MASTL, PDGFRB, ZC3H15, CD84, ASAP1, DAD1, RTN1, TPM4, ANXA4, IL9R, ALDOC, SFTA2, IFI27, FMR1, NDST1, YLPM1, ADRB3, LGALS3, NDUFV1, CLPP, NF1, MAP3K10, YPEL2, SP3, ARPC5, LACTB, MIER3, SOCS6, SVIL, HSP90AB1, SH3KBP1, PPFIA1, PLA2G7, TTR, SLC66A2, IL10RB, DNAJC13, STARD9, NEURL1B, CCDC25, LGALS3BP, FPGS, FAM149A, PRDM10, ZFC3H1, MVK, RAB3A, COL1A2, FOXO1, AIMP1, IYD, LNX2, KDM4B, SLC44A1, DSP, MMP15, ODAD3, SLC22A3, MRPL39, RTN4IP1, GNGT1, TECPR2, PAK1IP1, AZI2, ANKRD46, HGD, MGA, SERINC1, SMU1, NCAM2, SMOX, TBXAS1, TEP1, MRPL40, FAAH, SFR1, DUSP7, MRPL46, CEP164, ARPP19, DDHD2, LPGAT1, MTCH2, AQP9, ZC3HAV1, FANCC, ATF2, C8G, SPATA2L, TAS1R1, SRSF6, OIT3, BOLA3, CCDC127, IVNS1ABP, STAT5B, ARMC5, CELA1, MIB2, TPRKB, KCP, SRBD1, ACVR1B, NEMF, CFHR1, TXLNG, ANKRD52, FBXW5, GLMN, KIN, FXYD5, ALDH3B1, PACC1, GRM1, FBLIM1, NBEAL1, AATF, LGALS1, NAV1, PSME3IP1, COL6A3, CCDC28A, PDGFC, NOC3L, DTX3L, PPP1R3F, ZBTB32, STX1B, ABCF1, TAOK1, MSN, ACTB, GGCT, DNAJC8, FRZB, NOSTRIN, BASP1, MED9, ACBD3, ZNF106, ECM1, MMP12, LOXL1, PPP1R12A, LPCAT2, DDX21, CHD1L, PDZD2, TRIM56, PDE11A, NUCB2, YJU2B, KDM5B, OSBPL3

Column: EMMM-15-e18367-s007.xlsx-Dataset_EV3-Unnamed_24
Caption: were expressed concordantly by cancer and WD‐induced alterations in our preclinical mouse model (Fig **EV3**)  Dataset EV3  Click here for additional data file
Genes (142): EFHD2, TMEM126B, WWTR1, MTDH, IKBIP, WNK1, TUBA1A, CAPG, TTC28, BMP7, VAV3, TPD52, OSBPL3, GGCT, IGFBP2, TPM2, FGFR1, VIM, TNC, COL3A1, GALE, PDGFA, CUL4A, PDGFC, FLNA, TPM1, HACL1, NREP, ATP8B1, DLC1, CTNNB1, CCDC50, MAP1B, DSP, IFITM3, MAP4K4, SERPINH1, PLA2G7, ENPP2, GRTP1, KDM1A, KRT8, CASK, EPHB2, EPB41L4B, BTBD7, CORO1A, ONECUT2, GLS2, PLAU, DPP8, MSN, SMPDL3B, TFPI2, MYO6, TRPS1, YBX1, DAB2IP, GSK3B, RASAL2, PALLD, IER3, ANKHD1, MCM7, CEACAM1, ZCCHC24, IGF1, BMP1, SUZ12, BIRC3, SDC1, ITGB1, LAMB1, HEG1, JARID2, SBNO1, FSTL1, WNT5A, BICC1, PARD6A, SPARC, PAM, COL1A1, NAV1, CCND2, CXCL1, FBN1, TGFB1I1, SPP1, RHOC, TGFBI, MPP7, CDS1, LAS1L, S100A4, RAB31, SDC2, VPS13A, DPYSL3, COL6A3, SYK, SLPI, CUX1, ITGA6, TPM4, AKAP13, DSG2, MARVELD2, POSTN, ANKRD1, SELENBP1, ECM1, WNT5B, FMNL2, LOXL1, DDR1, COL16A1, RHOD, AP1S2, EZH2, COL4A1, GLDC, LCN2, KRT18, SLC6A8, STAT5A, LTBP2, TMEM37, PDGFRB, MMP12, COL1A2, IFIT3, STAT1, ABI1, CD44, TGFB2, LAMA4, IGFBP7, LGALS1, SACS, ISG15, NNMT
